Source: Rummagene, which extracts columns of genes from supplementary tables. Genes are given as human symbols even where the study used another organism, and not in the table's order.

Genes (676): ABCB10, ABHD18, ACSL1, ACSM2A, ADAT1, ADH5, ADRB3, AHCYL2, AK6, AKAP10, ALDH1B1, ALKBH1, AMOT, ANXA2, AP2M1, ARC, ARFGAP1, ARMCX2, ARPIN, ARRDC1, ASB13, ATF6, ATG14, ATG7, ATMIN, ATP5MC3, ATP5MJ, ATP6V0D1, BAG1, BAG5, BAP1, BBS4, BCL2L1, BCL7B, BHLHE40, BICRA, BIRC5, BNIP2, BRF2, BROX, BTN2A1, BUB1, BUD31, C12orf57, C18orf21, C18orf54, C19orf12, C1QTNF1, C1QTNF6, C1R, C1RL, C1orf116, C1orf226, C9orf72, CABIN1, CACFD1, CACNA1H, CACNG4, CALR, CAND2, CASZ1, CAV2, CCDC137, CCDC34, CCDC59, CCDC69, CCL8, CCNB1IP1, CCND2, CCNI, CD59, CDC23, CDC42SE1, CDC5L, CDH3, CDK2, CEACAM1, CEBPZOS, CENPH, CENPQ, CEP152, CEP164, CES1, CGRRF1, CHDH, CHID1, CHMP6, CIAPIN1, CIC, CIP2A, CLASRP, CLEC14A, CMC2, CMC4, CMPK1, CMTM3, CNEP1R1, CNIH3, CNN2, COG4, COG6, COIL, COL4A4, COMMD10, CORO1C, COTL1, CPOX, CRAMP1, CREB3L4, CRKL, CRLF3, CROT, CRYZ, CSNK1G2, CSTPP1, CTC1, CTNNBIP1, CTTN, CXCL12, CXXC1, CYB5B, CYB5R1, CYBC1, CYP2A7, CYP8B1, DCAF4L1, DDB1, DDI2, DDO, DDRGK1, DENND2D, DEPP1, DHX35, DHX57, DKK1, DMPK, DNAJA2, DNAJC15, DNAJC8, DNASE1L1, DNHD1, DNPH1, DOCK1, DPAGT1, DPH1, DPP3, DPP9, DPY19L2, DSEL, DTX3, DVL3, DZIP1L, EDARADD, EIF2B4, EIF4H, ELF4, ELN, ELOVL1, EMB, ENTR1, EPB41L5, ERG28, ERP44, ERV3-1, ESYT2, EVA1C, EXOC7, EXOSC5, FADS2, FAM120AOS, FAM219B, FAM241A, FANCD2, FBXL4, FBXO41, FBXW8, FCGR2A, FCGRT, FDX2, FER, FGF2, FITM2, FNDC1, FNTA, FOSL1, FOXC1, FOXL2, FSAF1, FSCN1, FXYD3, FZD10, GALNT6, GAMT, GAN, GANAB, GATAD1, GC, GET4, GGCT, GID8, GIGYF1, GLOD4, GLP2R, GNAI2, GNB3, GNL2, GON7, GPBP1, GPN2, GPR153, GPR174, GPSM2, GRAMD2B, GRAMD4, GRPEL1, GTF2F1, GTF2IRD2B, GTF3C2, GTF3C5, GTSE1, H2BW2, HAS3, HDGFL2, HEATR1, HES6, HEXA, HFE, HGH1, HINT2, HLA-DQB1, HNRNPA1L2, HOMEZ, HPGD, HPS4, HPS5, HRH1, HSPB2, HSPBP1, ICMT, IER5, IER5L, IGF2, IL10RA, IL17RA, IL17RC, INCENP, INF2, INMT, IP6K1, IP6K3, IPPK, IRX3, ISM1, JMJD8, KBTBD7, KCNK6, KCNS3, KCTD10, KDM5C, KICS2, KIF26B, KIF7, KLHL8, KRT3, KRT6C, LAMTOR4, LDHA, LDLRAD3, LHFPL6, LNPEP, LRPPRC, LRRC1, LRRC14, LRRC61, LYRM1, LYSMD1, MAFF, MAML3, MAMLD1, MAP1LC3B, MARVELD2, MAU2, MAZ, MBD3, MBD6, MBTPS1, MC1R, MED18, MEP1A, METAP2, METTL26, MEX3A, MFSD12, MICAL1, MICALL1, MINDY4, MKNK1, MLYCD, MOB3C, MOK, MOSMO, MPDU1, MPDZ, MPV17L2, MRPL14, MRPL28, MRPL3, MRPL32, MRPL51, MRPS34, MRTO4, MSANTD2, MTCP1, MTFR2, MUCL1, MX1, MXD1, MYBBP1A, MYD88, MYEOV, MYO5C, MYO6, MYORG, NAA20, NAA60, NADK, NBPF15, NCBP1, NCK2, NCOR1, NDFIP1, NDRG1, NDUFS6, NELFCD, NEUROG2, NFATC1, NFATC2IP, NFKBIA, NGRN, NHLRC3, NINJ1, NIPA2, NKAPD1, NLRP2, NMNAT1, NOB1, NOL7, NOP2, NPM1, NPM3, NR2C2AP, NSDHL, NTPCR, NUBP2, NUBPL, NUP58, OAS2, OCIAD2, OLFML2A, OPRL1, OR8G5, ORMDL1, OS9, OTUB1, OVCA2, PACS2, PANK4, PANX1, PAQR4, PARG, PARP12, PARP9, PAX2, PCBD1, PCDHB13, PCSK7, PDGFRB, PDRG1, PDZD11, PDZD8, PEA15, PES1, PFAS, PGD, PHLDB3, PHTF2, PIEZO1, PIK3C2B, PIK3C3, PLEKHG4, PLEKHG6, PLPP2, PLPPR2, PNPO, PODXL, POGK, POLA2, POLR1B, POLR2J, POP4, POU2F2, PPP4R1, PRADC1, PRAF2, PRAG1, PRDM14, PRDX6, PRKAB1, PRKDC, PRKRIP1, PRMT2IP, PRMT5, PRMT6, PRMT9, PROSER3, PRPF38B, PRR15L, PSMC6, PSME1, PTGES, PXMP4, PZP, QPRT, QSOX1, RAB4B, RAB5B, RAE1, RARG, RAVER2, RBM23, RBM38, RBM39, RCC2, RCCD1, RCE1, RDH14, RFC4, RHEB, RHNO1, RHOU, RIOK1, RMDN3, RNF144B, RNF215, RNF217, RNH1, RNPEPL1, RPA2, RPAIN, RPL19, RPL27A, RPL41, RPRD1B, RPS12, RPS20, RPS23, RPS6KB2, RRP1, RSL1D1, RXRB, RYK, S100A16, S1PR2, SAA2-SAA4, SAA4, SASH3, SAYSD1, SCARA3, SCRN1, SDAD1, SDF4, SEC11A, SEMA4B, SERPIND1, SERPINH1, SFN, SFRP5, SFT2D2, SFXN3, SGTA, SH3BGR, SHISAL1, SIAH2, SIM2, SINHCAF, SIPA1L2, SKA2, SLC12A9, SLC16A9, SLC1A5, SLC25A11, SLC25A3, SLC25A39, SLC25A42, SLC26A1, SLC2A8, SLC30A1, SLC35E3, SLC35F2, SLC35F6, SLC38A12, SLC41A1, SLC60A1, SLC60A2, SLC6A8, SLC8B1, SLCO1C1, SMIM21, SNAP23, SNAPIN, SNORC, SNRNP48, SNRPB, SNU13, SNX1, SNX33, SOX4, SP100, SP2, SPAG1, SPCS1, SPIN4, SPINK5, SPR, SSH3, SSNA1, ST6GAL1, ST8SIA6, STAT5A, STIMATE, STX2, SUN1, SUN2, SUOX, SUPT5H, SVIL, TAF1L, TAS2R20, TAX1BP3, TBC1D9B, TBL2, TC2N, TCF12, TCF19, TCF20, TCIM, TDRD1, TEAD2, TEC, TENT2, TENT5C, TFF3, TFRC, THAP10, THAP11, THAP3, THEM6, THOC3, THUMPD3, TIAL1, TIMM10B, TIMM13, TIMM23, TIMP3, TIPARP, TLCD4-RWDD3, TM4SF1, TMC5, TMED7, TMED7-TICAM2, TMEM121B, TMEM129, TMEM214, TMEM245, TMEM54, TMEM65, TMEM94, TMUB2, TMX2, TNFAIP1, TNFAIP2, TNIP2, TNS3, TOB2, TOMM5, TOMM6, TOMM70, TPCN2, TPM2, TPRN, TRAF3IP2, TRIM59, TRIT1, TRMT61A, TROAP, TRUB2, TSHZ3, TSPAN17, TSPAN31, TTC14, TTF2, TUBGCP3, TWF1, UAP1L1, UBE2A, UBE2D3, UBE2Z, UBL4A, UBN1, UBQLN4, UBXN1, UBXN2B, UGT2B7, UNG, UNK, UQCC3, UQCRB, USF1, USP19, USP40, VASH1, VAT1, VCAM1, VPS4B, VWA1, VWCE, WDR11, WDR18, WDR4, XXYLT1, XYLB, YEATS4, YKT6, YTHDF1, ZBTB2, ZBTB47, ZBTB7C, ZBTB9, ZC3H12C, ZCCHC14, ZDHHC1, ZFP90, ZNF10, ZNF101, ZNF134, ZNF141, ZNF18, ZNF184, ZNF211, ZNF282, ZNF3, ZNF304, ZNF317, ZNF333, ZNF343, ZNF37A, ZNF436, ZNF444, ZNF473, ZNF511, ZNF514, ZNF547, ZNF550, ZNF561, ZNF563, ZNF707, ZNF713, ZNF714, ZNF738, ZNF764, ZNF771, ZNF776, ZNRD2, ZSCAN2, ZSCAN22, ZSWIM4
Column: 41420_2022_1035_MOESM2_ESM.xls-Table_S1-starBase
Caption: genes respectively (Fig. 3A–C). After intersection, 141 candidate genes were obtained (Fig. 3D, Table **S1**)  Table S1

Genes (2074): A2ML1, AADAC, AADACL3, AARD, AASDH, ABCA9, ABCB1, ABCB5, ABCB7, ABCC4, ABCE1, ABCG5, ABHD12B, ABI1, ABTB2, ACAA1, ACAD10, ACBD5, ACE, ACE2, ACKR4, ACO1, ACOT11, ACOX3, ACP1, ACSL4, ACSM3, ACSS1, ACTR5, ADAM10, ADAM12, ADAM15, ADAM18, ADAM28, ADAM29, ADAMTS12, ADAMTS14, ADAMTS16, ADAMTS2, ADAMTS3, ADAMTS4, ADAMTS9, ADAMTSL1, ADAMTSL3, ADAP2, ADGB, ADGRA1, ADGRE2, ADGRF1, ADGRG1, ADGRG2, ADGRG5, ADIPOQ, ADIPOR2, ADM2, ADORA1, ADPRH, ADRA2B, AFAP1L1, AFMID, AGBL3, AGK, AGO1, AGTR1, AHRR, AICDA, AJUBA, AKAP19, ALDH1A3, ALKAL1, ALMS1, ALYREF, AMPD3, AMTN, ANAPC13, ANAPC7, ANGEL1, ANGPT2, ANGPTL3, ANGPTL6, ANGPTL7, ANKRD18A, ANKRD22, ANKRD24, ANKRD34B, ANKRD50, ANKRD55, ANKS6, ANKUB1, ANP32E, ANXA10, ANXA5, AOPEP, AOX1, AP2A1, AP2A2, AP3B1, AP3S2, APBB2, APCDD1, APCDD1L, APH1A, APOF, APP, APPL1, AQP6, AR, AREL1, ARFGAP3, ARGLU1, ARHGAP29, ARHGAP6, ARHGEF18, ARHGEF3, ARHGEF38, ARHGEF40, ARID1A, ARID3B, ARL14, ARL17A, ARL8B, ARMC6, ARMCX4, ARMH3, ARPC4-TTLL3, ARPC5L, ARRDC5, ARSD, ARSI, ASAP2, ASB11, ASB15, ASCL4, ASF1A, ASH1L, ASNS, ASTN2, ASXL2, ATAD3B, ATF6B, ATF7, ATG4C, ATG9A, ATM, ATOH8, ATP10B, ATP11B, ATP1A1, ATP1B3, ATP1B4, ATP23, ATP2C1, ATP5MC3, ATP7A, ATP8B4, ATR, ATXN2, ATXN3, AUTS2, AZI2, AZIN1, B3GLCT, B4GALT7, BACH2, BAGE, BAGE4, BAGE5, BAIAP3, BAK1, BAMBI, BARD1, BATF2, BAZ1A, BAZ2A, BBS1, BCAN, BCAR3, BCCIP, BCL2A1, BCL6, BDKRB2, BEND5, BEST1, BEST3, BET1, BHMT, BICD1, BICD2, BIRC3, BIRC6, BMP3, BMP6, BMP8A, BMPR1A, BMPR1B, BMS1, BNC1, BNIPL, BOC, BRD3, BRD9, BRIP1, BSG, BTD, BTG3, BTN1A1, BTN3A2, C10orf105, C14orf93, C16orf54, C16orf82, C1GALT1C1, C1QL3, C1QL4, C1QTNF7, C20orf202, C2orf15, C2orf72, C2orf80, C3orf62, C6, C8A, C9, C9orf78, CA8, CABCOCO1, CACHD1, CACNA1F, CACNA1S, CAGE1, CALCB, CAPSL, CAPZB, CARD10, CARD8, CARMIL1, CARNMT1, CASP9, CAVIN2, CBLL1, CCDC125, CCDC141, CCDC150, CCDC18, CCDC191, CCDC32, CCDC90B, CCDC91, CCL18, CCL22, CCN4, CCN6, CCND3, CCNF, CCNI2, CCNYL1, CCR9, CCT6A, CCZ1B, CD164, CD180, CD1D, CD1E, CD28, CD2BP2, CD33, CD69, CD81, CD84, CD86, CD8A, CDC16, CDC40, CDC6, CDH6, CDHR2, CDHR3, CDK2AP2, CDKN1A, CEACAM5, CEBPE, CEBPG, CELSR1, CEP112, CEP126, CEP128, CEP350, CEP63, CEP78, CERKL, CERS2, CFAP126, CFAP206, CFAP410, CFAP47, CFAP97, CFP, CGGBP1, CHD1, CHD4, CHD6, CHD9, CHEK1, CHL1, CHP2, CHRM2, CHRNA1, CHST4, CHST6, CHTF8, CHTOP, CIAO1, CIAO2A, CILP, CIP2A, CITED2, CLASP1, CLDN18, CLDN2, CLDN8, CLEC12A, CLEC12B, CLEC17A, CLEC2B, CLIP1, CLK4, CLTC, CLU, CMTM6, CMTM7, CNBP, CNDP2, CNGA3, CNGA4, CNOT2, CNOT6, CNTNAP3B, COL11A1, COL11A2, COL12A1, COL14A1, COL15A1, COL16A1, COL19A1, COL1A2, COL25A1, COL8A2, COLEC12, COLQ, COMMD2, COPB2, COQ7, CORIN, COX11, COX15, COX7A2L, CP, CPED1, CPNE2, CPS1, CPSF2, CPSF6, CR1, CRACD, CRACDL, CRB1, CRB2, CREBBP, CREBZF, CRELD2, CRISP1, CRISP2, CRISPLD1, CRISPLD2, CRPPA, CRTC3, CRYBG3, CSDE1, CSE1L, CSF2RA, CSMD2, CSNK1A1, CSNK1A1L, CSTF3, CSTL1, CTCFL, CTDSPL, CTDSPL2, CTSC, CTSO, CTSV, CUBN, CUL1, CUL2, CUL4A, CX3CR1, CXCL11, CXCL5, CYB561D1, CYB5D1, CYB5R5, CYBB, CYP19A1, CYP24A1, CYP39A1, CYP3A4, CYP4F2, CYP4F3, CYP4V2, CYP51A1, CYSLTR2, DAB2, DAPP1, DAZ1, DAZ2, DAZ3, DAZ4, DBI, DBT, DCAF13, DCAF17, DCAF5, DCAF8, DCBLD2, DCC, DCHS2, DCLK2, DCLRE1C, DCTN5, DCUN1D1, DCX, DDA1, DDC, DDHD1, DDX10, DDX11, DDX20, DDX5, DDX51, DDX60L, DEDD, DEK, DENND1B, DENND6A, DENR, DEPDC1, DHX32, DHX33, DIAPH2, DIPK2A, DIPK2B, DLC1, DLG1, DLGAP3, DLL1, DLL3, DMD, DMGDH, DMRT3, DMXL1, DNAAF6, DNAH10, DNAH12, DNAH5, DNAH8, DNAH9, DNAI7, DNAJB4, DNAJB5, DNAJC18, DNAJC2, DNAJC21, DNAJC24, DNAJC3, DNAJC5B, DNASE2B, DNMT3L, DOCK10, DOCK11, DOP1A, DORIP1, DPF3, DPH5, DPT, DPY30, DPYS, DPYSL2, DR1, DRAM1, DRC8, DRC9, DRD2, DRG1, DSE, DSG1, DTD2, DTX3L, DUSP22, DYDC2, DYNC1H1, DYNC1LI2, DYNC2H1, DZANK1, E2F1, E2F5, E2F8, EAF1, EBF1, EBF2, EBI3, ECE2, ECI2, ECT2L, EDN3, EEA1, EEF1AKMT2, EEPD1, EFCAB11, EFCAB5, EFEMP1, EFHB, EFNA2, EFTUD2, EGFL8, EGFLAM, EGLN3, EIF1B, EIF2A, EIF3J, EIF4A2, EIF4G2, EIF5AL1, EIF6, ELF1, ELF5, ELFN1, ELK3, ELK4, ELMOD1, ELOA, ELOVL6, ELP1, EMCN, EME1, EMID1, EML5, ENPEP, EOMES, EPG5, EPGN, EPHB1, EPM2A, EPPIN, EPYC, ERAL1, ERBIN, EREG, ERGIC2, ERP27, ESCO1, ESPNL, ESR2, ESS2, ETFBKMT, ETV3, ETV3L, ETV7, EVC, EXOC1, EXOC4, EXOSC3, EXOSC6, EXOSC9, EXT2, EYS, F13A1, F2RL3, F7, F8, F9, FADS1, FAIM, FAM120C, FAM135A, FAM135B, FAM177A1, FAM177B, FAM221B, FAM227A, FAM234B, FAM47E, FAM53A, FAM91A1, FANCD2OS, FANCM, FARSB, FASLG, FAT1, FBLN1, FBN1, FBRS, FBXL22, FBXL5, FBXL8, FBXO11, FBXO22, FBXO3, FBXO30, FBXO36, FBXO42, FBXO5, FBXW11, FCGR1A, FCGR3B, FCRL1, FCRL2, FCRL4, FCRL5, FCRL6, FCSK, FDX1, FEM1C, FEN1, FGA, FGB, FGF11, FGF7, FGG, FGL2, FHIT, FIBCD1, FIP1L1, FIRRM, FKBP14, FKBP5, FKTN, FLNA, FLNB, FMNL2, FMOD, FNDC3B, FNDC4, FNDC7, FNIP1, FOXA3, FOXD2, FOXL1, FOXL2NB, FOXR2, FPGT, FREM1, FRMD1, FRMD4A, FRMD4B, FRMPD3, FRRS1, FSD2, FSIP2, FST, FSTL4, FTO, FUBP1, FXN, FXR1, FXYD5, FYCO1, FZD6, G6PC2, GABARAP, GABPB1, GABRP, GAGE1, GALK2, GALNT13, GALNTL5, GALR1, GARIN1A, GBA1, GBGT1, GBP4, GBP5, GCN1, GCNT1, GCNT3, GCOM1, GCSAML, GDF5, GEMIN8, GET1, GIMAP7, GIN1, GIT2, GJA3, GJA5, GJA9, GJD3, GLG1, GLI2, GLRA2, GLUL, GNG4, GNL3L, GOLGA6A, GOLGA6B, GOLGA6C, GOLGA6D, GOLGA6L10, GOLGA6L4, GOLGA7, GORASP1, GPA33, GPAT4, GPATCH4, GPC6, GPHRA, GPNMB, GPR161, GPR173, GPR37, GPR61, GPR84, GPS2, GRAMD1C, GRAMD2A, GRIK3, GRIK4, GRM6, GRM7, GRM8, GRN, GSDME, GSTCD, GSTM2, GTF2H2C_2, GTF3C1, GTPBP2, GUCD1, GUF1, GYPA, H2AC18, H2AC19, HACD1, HAL, HAPLN1, HBS1L, HCAR1, HCN4, HCRTR1, HDAC1, HDAC2, HDC, HELB, HELQ, HEMK2, HERC4, HERC6, HES2, HEXB, HGF, HHLA1, HHLA2, HIRA, HLA-DOA, HLA-DQA1, HLTF, HLX, HM13, HMGN1, HMGN3, HNF1A, HNF4G, HNRNPH2, HNRNPH3, HOOK3, HORMAD2, HOXA4, HOXA9, HOXB5, HOXD4, HP1BP3, HRK, HS3ST1, HSBP1L1, HSDL2, HSF5, HSPA12B, HSPA1L, HSPA4, HTR4, HTRA3, HYAL4, HYDIN, HYKK, ICE2, ICOS, IFFO1, IFFO2, IFIT2, IFIT5, IFNG, IGF2R, IGFBP3, IGFN1, IGLON5, IGSF9B, IKBKE, IKZF3, IL17RD, IL17RE, IL23R, IL25, ILK, ILKAP, IMPACT, IMPG2, INAVA, ING3, INSC, INTS7, IPO11, IPO4, IPO7, IQCB1, IQCH, IQGAP3, IRAK1BP1, IRF5, IRF8, IRGQ, IRS2, ISG20L2, IST1, ISX, ITGA6, ITGA7, ITGA8, ITGA9, ITGAL, ITGAV, ITGB6, ITGBL1, ITIH5, ITIH6, ITK, ITPRID2, IVL, IYD, JAK1, JARID2, JAZF1, JDP2, JMJD7, KANK1, KAT2B, KAT6B, KAT7, KBTBD2, KCNA6, KCNA7, KCND2, KCNE1, KCNH1, KCNH8, KCNJ1, KCNJ13, KCNJ15, KCNJ16, KCNN3, KCTD3, KCTD8, KDELR2, KDELR3, KDM5B, KIAA0586, KIAA0825, KIAA1210, KIAA1328, KIAA1549, KIF13A, KIF13B, KIF23, KIF2C, KIF5B, KIFBP, KIN, KLHL13, KLHL17, KLHL31, KLHL4, KLHL5, KLRD1, KMO, KMT2B, KREMEN1, KRIT1, KRT77, KRT80, KRT82, KRT83, KRTAP13-2, KRTAP4-2, KRTAP4-5, KY, L3MBTL4, LAIR1, LAMA2, LAMA3, LAMA4, LAMB2, LAMC1, LAMC2, LAMC3, LAMP2, LAMTOR3, LAPTM4A, LARS2, LAX1, LAYN, LCE3D, LCN8, LCP1, LDAH, LDB1, LEP, LETM1, LHCGR, LHFPL2, LHFPL3, LHFPL6, LHX3, LHX4, LHX8, LHX9, LIMS1, LMBR1, LMF2, LPAR5, LPCAT2, LRAT, LRCH1, LRIF1, LRP1, LRP12, LRP1B, LRP2BP, LRP4, LRRC27, LRRC28, LRRC55, LRRC74A, LRRC8C, LRRC8D, LRRC9, LRRFIP2, LRRIQ1, LRRK1, LRRN3, LRRN4CL, LRRTM3, LRRTM4, LRSAM1, LSM3, LTBP1, LTN1, LUC7L2, LY6G5B, LY75, LY9, LYPLA1, LYRM7, LYST, MAB21L4, MACC1, MACF1, MACROH2A1, MAEA, MAEL, MAGEA3, MAGEB16, MAGEC1, MAGI2, MALT1, MAMDC4, MAN1B1, MAN2B2, MANBA, MAP3K19, MAP4K4, MAPK6, MARK2, MARK3, MAS1, MASP2, MAT2A, MATN1, MBD1, MBD2, MBD5, MBNL3, MBOAT1, MBOAT2, MC2R, MCM6, MCOLN3, MCRIP1, MCTS1, MDC1, MDH1B, MDM2, MECOM, MED1, MED24, MED30, MED6, MEGF10, MEGF11, MEGF6, MEIOC, METTL13, MFAP1, MFAP3L, MFF, MFN2, MFNG, MIA, MIA2, MIA3, MICAL2, MICAL3, MIDEAS, MIOS, MIPEP, MKRN1, MKS1, MLC1, MLH1, MLKL, MLLT10, MMP13, MMP15, MMP19, MMUT, MND1, MNDA, MOSMO, MPHOSPH9, MPIG6B, MPL, MRPL9, MRPS28, MRPS35, MRPS7, MS4A5, MSANTD4, MSC, MSH2, MSRB3, MTAP, MTDH, MTERF4, MTHFS, MTMR12, MTMR14, MTMR3, MTMR8, MUC19, MUC2, MUC7, MYBL1, MYCT1, MYH1, MYH2, MYLK, MYLK4, MYNN, MYO1B, MYO1H, MYO3B, MYO5B, MYO7A, MYOCD, MYOM1, MYOZ3, MYT1, N4BP2L2, NAALAD2, NAB1, NACC1, NAMPT, NANOS1, NBAS, NBEAL1, NBPF3, NBR1, NCAPG, NCAPG2, NCOA5, NDC1, NDST1, NDUFC2-KCTD14, NECTIN3, NEDD9, NEK11, NEK9, NEU3, NEUROD4, NFATC2, NFATC3, NFXL1, NHLH2, NIBAN1, NID1, NID2, NIPBL, NKAIN1, NKAPD1, NLGN1, NLGN4X, NLRC5, NLRP3, NME8, NMT1, NOC3L, NOD2, NODAL, NOL8, NOMO1, NOTCH1, NOTCH4, NOX5, NPAP1, NPAT, NPEPL1, NPHP3, NPL, NPY4R, NR1I2, NR2C1, NRAP, NRARP, NRK, NRP1, NSL1, NSUN7, NT5C1A, NT5C1B, NT5C1B-RDH14, NT5C2, NT5E, NTAQ1, NTN1, NUDT13, NUDT6, NUP205, NUP85, NUP88, NUTM2D, NWD1, NXNL2, OARD1, OBSCN, ODAD2, OGFOD1, OGFOD3, OIT3, OLFM4, OMD, OPN5, OR11A1, ORC6, OSBPL6, OSR2, OTOG, OTOGL, OTUD6B, OXNAD1, P2RX2, P2RY13, P2RY2, P2RY8, P3H2, P4HA2, P4HB, PABPC1, PABPC5, PABPN1, PACRGL, PADI1, PADI3, PADI4, PAH, PAICS, PALM2AKAP2, PALMD, PAMR1, PAN2, PAPPA2, PAQR3, PAQR9, PARD6G, PARL, PARP1, PARP11, PARP3, PARVA, PATE4, PATJ, PAX3, PAX8, PAXBP1, PBX3, PCCB, PCDH11X, PCDH11Y, PCDH15, PCDH17, PCM1, PCNP, PCSK6, PCSK9, PCTP, PDE11A, PDE4B, PDE5A, PDE6A, PDE6C, PDE7A, PDGFD, PDLIM3, PDPN, PDZK1IP1, PDZRN4, PEAR1, PEDS1, PELI1, PEX12, PEX7, PF4, PF4V1, PFKFB1, PFN2, PFN3, PGPEP1, PGR, PHC3, PHF12, PHF20L1, PHF21A, PHF24, PHF3, PHF6, PHF7, PHF8, PHIP, PHLDB2, PHLPP1, PHTF1, PI15, PICALM, PIGR, PIK3C2A, PIK3CA, PIK3CD, PIK3CG, PIP4K2C, PIWIL3, PIWIL4, PKD2L2, PKHD1, PKNOX1, PKNOX2, PLA2G12A, PLA2G2D, PLA2G3, PLAAT1, PLAAT5, PLB1, PLCG1, PLEC, PLEKHA3, PLEKHA8, PLEKHB2, PLEKHF2, PLEKHG1, PLEKHM1, PLPPR1, PLPPR4, PLPPR5, PLXNB2, PM20D1, PM20D2, PMEPA1, PMF1-BGLAP, PMPCB, PNMA5, POC1B, POFUT3, POLA1, POLDIP3, POLE3, POLQ, POLR2E, POMT2, PON3, POPDC1, POSTN, POT1, POU2F3, POU4F1, PPFIBP2, PPHLN1, PPIL6, PPP1R10, PPP1R1C, PPP1R42, PPP2R1A, PPP2R1B, PPP2R2A, PPP2R3A, PPP3R2, PPTC7, PRAMEF18, PRDM1, PRDM16, PRDM5, PRDX3, PRELID2, PRELP, PRG4, PRIMPOL, PRKAA1, PRKAR2A, PRKD1, PRKG2, PRKRA, PROM1, PROSER2, PROX1, PROX2, PROZ, PRPF3, PRPF38A, PRR23C, PRR27, PRR5L, PRR9, PRRT4, PRX, PSD4, PSIP1, PSKH1, PSMA8, PSMD11, PSMD4, PSMD9, PSME3IP1, PSMF1, PTAFR, PTBP1, PTCD1, PTCD2, PTCH1, PTCH2, PTCHD4, PTGDR, PTGDR2, PTGER2, PTGIS, PTGS1, PTH2R, PTP4A2, PTPN13, PTPN14, PTPN6, PTPRE, PTPRG, PTPRK, PTPRZ1, PTRH1, PTRH2, PUS7L, PVR, PYCR1, QPCTL, QRICH1, QSER1, RAB12, RAB35, RAB43, RAB6A, RABGEF1, RABIF, RAD18, RAD51B, RAD54B, RAD9B, RADX, RALBP1, RALGDS, RALY, RANBP2, RAP1A, RAPGEF1, RAPGEF6, RASGEF1B, RASGRP3, RASL12, RASSF2, RBBP6, RBBP9, RBM19, RBM26, RBM27, RBM45, RBM5, RBMS1, RBMX, RBPJ, RBPMS, RCOR1, RECQL5, REST, RETREG2, REXO4, RFT1, RFWD3, RFX7, RGPD3, RGPD4, RGPD8, RGS21, RGS3, RGSL1, RHBDF1, RHBDF2, RHOA, RHOH, RHOJ, RHOQ, RIC8B, RIF1, RIMKLB, RIN2, RIN3, RIOK2, RIOX2, RIPK1, RIPOR3, RLBP1, RMC1, RMDN2, RMP64, RNASEL, RND2, RNF10, RNF145, RNF168, RNF17, RNF19A, RNF2, RNF207, RNF216, RNF24, RNF4, RNF7, RNF8, ROBO1, ROCK1, RORC, RP2, RPA1, RPAP3, RPF1, RPL22L1, RPL28, RPP30, RPS14, RPS15A, RPS19BP1, RPS24, RPS6KA3, RRM2B, RRN3, RSAD2, RSU1, RTCB, RTL4, RTTN, RUFY2, RUNX3, RWDD1, RWDD2A, RXRA, RXRG, S100A10, S100A7A, SACK1C, SAFB, SAMD10, SAMTOR, SANBR, SAP30BP, SAR1B, SART3, SASS6, SAXO6, SCEL, SCMH1, SCML4, SCN10A, SCN3A, SCN5A, SCUBE3, SDCBP, SDK1, SEC14L1, SEC14L3, SECISBP2, SELENOP, SELENOT, SELL, SEMA4G, SEMA5A, SENP6, SEPTIN14, SEPTIN7, SEPTIN9, SERF1A, SERF1B, SERPINI2, SETBP1, SETD1B, SF1, SF3A3, SF3B1, SF3B3, SFPQ, SFRP2, SFTPA1, SFTPA2, SGMS2, SH2B3, SH3BGRL, SH3GLB1, SHROOM2, SHROOM4, SHTN1, SIGLEC14, SIGLEC8, SINHCAF, SIRPB1, SIRT1, SKOR1, SLA, SLAIN1, SLAMF1, SLAMF7, SLC12A6, SLC13A1, SLC15A1, SLC16A13, SLC17A3, SLC17A8, SLC19A3, SLC1A7, SLC22A11, SLC22A25, SLC22A3, SLC22A5, SLC24A1, SLC25A13, SLC25A21, SLC25A34, SLC25A40, SLC25A53, SLC26A11, SLC26A7, SLC26A9, SLC2A5, SLC30A6, SLC30A8, SLC30A9, SLC31A2, SLC35D1, SLC35H1, SLC36A2, SLC38A4, SLC39A2, SLC40A1, SLC41A2, SLC44A1, SLC45A2, SLC4A4, SLC4A8, SLC5A1, SLC5A12, SLC5A7, SLC5A8, SLC5A9, SLC6A20, SLC6A3, SLC6A4, SLC6A7, SLC8A1, SLC9A4, SLC9B1, SLFN13, SLITRK2, SLTM, SMAD9, SMARCA4, SMARCC1, SMARCE1, SMC2, SMCO3, SMG9, SMIM3, SMOC1, SMYD5, SNAI2, SNAP29, SNED1, SNRNP40, SNRPE, SNX13, SNX16, SNX2, SNX9, SOHLH2, SON, SORT1, SOS2, SOX1, SOX5, SOX6, SOX8, SP4, SP7, SPAG16, SPAG9, SPATA16, SPATA6, SPATA6L, SPCS2, SPCS3, SPECC1, SPECC1L, SPEF2, SPEG, SPG7, SPIN1, SPIN2A, SPIN3, SPINDOC, SPON1, SPOP, SPOPL, SPRED2, SPSB1, SPSB4, SPTA1, SRCAP, SRGAP1, SRL, SRPK1, SRPRA, SRR, SRSF10, SRSF4, SSC4D, SSR1, ST14, ST3GAL1, ST3GAL2, ST7L, ST8SIA1, ST8SIA2, ST8SIA4, STAB2, STAMBP, STAT5B, STAU1, STIMATE, STK17B, STK32A, STK32B, STK35, STK38, STON1, STON1-GTF2A1L, STON2, STUB1, STUM, STX17, STX5, SULF2, SUMF1, SUMO4, SYCE2, SYNE2, SYT10, SZT2, TACO1, TACR1, TADA3, TAF1D, TAF7, TAF9, TAF9B, TANC2, TAOK3, TAPT1, TASOR2, TATDN2, TBC1D1, TBC1D10B, TBC1D7, TBC1D8B, TBX15, TBX4, TBX5, TCAF2, TCEA3, TCF7, TCHH, TCIM, TCP11L2, TDRKH, TEAD3, TECTB, TEDDM1, TENT5B, TENT5D, TERB2, TES, TEX101, TEX13B, TFAP2A, TFB2M, TFCP2L1, TFDP2, TFIP11, TGFBI, TGFBR2, TGIF1, TGS1, THADA, THAP12, THBS1, THEM5, THSD7A, THSD7B, THTPA, TIGD7, TIGIT, TIMMDC1, TINAG, TJP1, TJP2, TKTL1, TKTL2, TLR5, TLR6, TLR8, TLX1, TM9SF3, TM9SF4, TMC1, TMED3, TMEFF1, TMEM100, TMEM106B, TMEM131, TMEM140, TMEM14C, TMEM175, TMEM182, TMEM184C, TMEM202, TMEM213, TMEM223, TMEM231, TMEM233, TMEM255A, TMEM266, TMEM267, TMEM35A, TMEM53, TMEM71, TMEM92, TMOD3, TMPRSS4, TMPRSS5, TMPRSS7, TMSB15B, TNFAIP8, TNFRSF17, TNFRSF9, TNFSF12, TNFSF4, TNIP1, TNNI1, TNNT3, TNRC6C, TOP2A, TOP2B, TOR1AIP2, TOX3, TP53RK, TPBG, TPCN1, TPM1, TPRX1, TRA2B, TRABD, TRABD2B, TRAF3IP3, TRAF4, TRAF6, TRAK2, TRAPPC11, TRDMT1, TRERF1, TRIB2, TRIM10, TRIM24, TRIM26, TRIM33, TRIM4, TRIM48, TRIM50, TRIM54, TRIM58, TRIM67, TRIO, TRIOBP, TRIP11, TRIP12, TRIP4, TRMT2B, TRMT5, TRMT9B, TRPA1, TRPC4AP, TRPC7, TRPM1, TRPM6, TRUB1, TSC22D3, TSHR, TSHZ2, TSLIG2, TSN, TSNAX, TSPAN13, TSPAN2, TSPAN3, TSPAN9, TSTD2, TTC23L, TTC28, TTC39C, TTK, TTLL3, TTLL4, TTN, TUG1, TVP23A, TXNDC12, TXNDC2, TXNL1, TXNRD1, TXNRD2, TXNRD3, TYK2, TYW1, TYW3, U2AF2, UBA3, UBA5, UBA6, UBAC2, UBAP1, UBAP2L, UBE2D4, UBE2E2, UBE2G2, UBE2NL, UBE3D, UBOX5, UBP1, UBR4, UBXN10, UCK2, UGGT2, UGP2, UIMC1, UMPS, UNC45B, UPK3B, URB1, UROD, USH2A, USP1, USP13, USP26, USP3, USP30, USP33, USP34, USP36, USP37, USP48, USP49, USP6, UST, UTP15, UTRN, VAMP4, VASH2, VCL, VDR, VEPH1, VGLL1, VGLL2, VGLL3, VHL, VIRMA, VIT, VLDLR, VPS13B, VPS39, VPS45, VPS52, VRK2, VSIR, VSTM5, VTI1B, VWA3A, VWA5A, VWC2L, VWDE, VWF, WASHC2C, WBP1, WBP11, WDFY4, WDHD1, WDPCP, WDR20, WDR26, WDR3, WDR5, WDR90, WNT1, WNT16, WNT2B, WNT3A, WSB2, WT1, WTIP, XBP1, XDH, XIRP1, XIRP2, XKR3, XPNPEP1, XPO6, XPO7, XPR1, XRCC4, ZBED2, ZBTB1, ZBTB3, ZBTB35, ZBTB40, ZBTB5, ZBTB8B, ZC2HC1B, ZC3H11A, ZC3H11D, ZC3H12D, ZC3HAV1, ZCCHC4, ZDHHC13, ZDHHC15, ZDHHC9, ZFAND4, ZFP28, ZFR, ZFYVE26, ZG16, ZHX3, ZIC4, ZMIZ1, ZMYM3, ZNF114, ZNF160, ZNF169, ZNF177, ZNF185, ZNF20, ZNF230, ZNF254, ZNF264, ZNF277, ZNF280D, ZNF285, ZNF287, ZNF292, ZNF318, ZNF322, ZNF33A, ZNF362, ZNF366, ZNF385C, ZNF398, ZNF445, ZNF451, ZNF460, ZNF490, ZNF501, ZNF502, ZNF518B, ZNF532, ZNF555, ZNF558, ZNF568, ZNF574, ZNF577, ZNF578, ZNF582, ZNF592, ZNF606, ZNF639, ZNF641, ZNF648, ZNF664, ZNF680, ZNF69, ZNF696, ZNF705A, ZNF705D, ZNF709, ZNF711, ZNF746, ZNF75D, ZNF770, ZNF777, ZNF780A, ZNF792, ZNF80, ZNF804B, ZNF816, ZNF821, ZNF827, ZNF831, ZNF862, ZNF90, ZNG1A, ZNG1E, ZNRF1, ZNRF2, ZNRF3, ZPLD1, ZRANB3, ZSCAN20, ZSCAN26, ZSCAN31, ZSWIM6, ZW10, ZXDC, ZZEF1, ZZZ3
Column: 41420_2022_1035_MOESM2_ESM.xls-Table_S1-mirDIP
Caption: genes respectively (Fig. 3A–C). After intersection, 141 candidate genes were obtained (Fig. 3D, Table **S1**)  Table S1

Genes (87): ABHD14A, ACTR1B, AGPAT1, ANXA6, AQP3, ARHGEF17, ATN1, ATP5MG, ATP5MJ, ATP6V1B2, ATXN7L3B, BBLN, CAMSAP2, CCDC6, CDH19, CDK16, CDK17, CDKL5, CDKN1C, CNTFR, COPS7A, CPE, DLX2, DNAL4, ECPAS, EFNB3, FAM153A, FAM216A, GHITM, GLUD2, GPR176, GRINA, GUK1, GULP1, HDDC2, HMCES, HRAS, IGFBP6, ISCA1, ISCU, LIG4, LOC102724200, MAPK8IP1, MDH2, ME3, MGST3, MSMO1, NAPA, NDUFB6, NECTIN3, NNAT, OGDH, PAIP1, PARVB, PCMT1, PFKP, PGAM1, PIM2, POLB, PPP1R7, PPP2CA, PRKN, RAB2A, RHOB, SELENOW, SERINC1, SIPA1L1, SLC27A2, SMARCD3, SNU13, SORCS3, STIM1, STK25, SYT11, TBCC, TCEAL1, TERF2, TIPRL, TOGARAM1, TUBB3, UBE2M, UBE2V2, UBQLN2, WBP2, WIZ, YWHAE, ZNF529
Column: 41420_2022_1035_MOESM2_ESM.xls-Table_S1-GSE12657
Caption: genes respectively (Fig. 3A–C). After intersection, 141 candidate genes were obtained (Fig. 3D, Table **S1**)  Table S1

Genes (499): ABCA7, ABCB8, ABCC12, ABCD2, ABCG4, ABHD8, ABLIM2, ABTB1, ACAP1, ACBD4, ACKR1, ACOT4, ADCY8, ADCYAP1, ADCYAP1R1, AFDN, AHCYL1, AHI1, AKAIN1, AKR1C1, AKR1C3, ALPG, AMT, ANGPTL4, ANKRD34C, ANKRD37, ANKRD39, ANKRD9, ANO5, AP1G2, ARG2, ARHGDIG, ARHGEF25, ARL15, ART3, ASAH2B, ATP13A2, ATP1B2, ATP5MC1, B3GNT4, BDH1, BEAN1, BEND6, BMPER, BORCS6, BRICD5, BTBD10, BTBD6, BTNL9, C10orf88, C16orf89, C1QTNF4, C3orf18, CA1, CACNA1G, CACNA1I, CALY, CAMKK1, CAMSAP3, CARMIL2, CARMIL3, CARTPT, CASQ1, CBLN3, CBLN4, CCDC106, CCDC136, CCM2L, CCNDBP1, CDC37L1, CDH10, CERK, CERT1, CFAP73, CHCHD10, CHRNA3, CHST8, CHSY3, CLEC2L, CLTCL1, CLUL1, CLVS1, CMAS, CNTN6, COL23A1, CORO1A, CORO2A, CORO6, CPAMD8, CPNE4, CRTAM, CRYZL1, CTXN3, CXCL14, CYGB, CYP26A1, CYP2C8, CYP2E1, CYP2J2, DACH1, DACT1, DAO, DBNDD1, DBP, DCLK3, DEDD2, DEF8, DEGS2, DENND1A, DENND6B, DEPTOR, DESI1, DGKQ, DGLUCY, DIPK1B, DISP2, DOK4, DPP6, DRC11, DSCAML1, DUSP14, EDN1, EID2B, EME2, EML6, EMX1, ENTPD4, ENTREP1, EPHA10, EPHX4, EPS15L1, ERO1B, ESYT3, ETS2, EXTL1, FABP6, FAM131C, FAM43B, FBXL17, FBXL19, FCHO1, FIG4, FKRP, FLT1, FMN2, FNDC10, FNDC5, FOCAD, FOXQ1, FSD1, FXYD7, GABRA6, GADD45B, GALNT16, GALNT18, GALT, GAREM1, GARIN5A, GARNL3, GBA2, GCAT, GCK, GCNA, GDPD1, GDPD5, GFOD2, GFRA2, GGT7, GJA1, GJC2, GLT8D2, GNG7, GOLT1A, GPHN, GPR137C, GPR88, GRIK1, GRK5, GRM2, GRM4, GSDMB, GSKIP, GSTT1, GUCA1A, HAGHL, HAPLN2, HAPLN4, HBB, HCFC1R1, HENMT1, HIF3A, HOPX, HPR, HSD11B1L, HSPA2, HSPA4L, HTR1E, HTR5A, HYLS1, ICA1, IGH, IGSF1, IGSF21, JAK3, JCAD, KANK3, KATNB1, KCNC4, KCNG1, KCNG3, KCNH3, KCNIP3, KCNK10, KCNK12, KCNK3, KCNK9, KCNMB2, KCNN1, KCNN2, KCNQ4, KCTD17, KDM5D, KIAA0408, KIAA1217, KIF17, KLF13, KLHDC9, KLHL35, LANCL2, LDHD, LGI2, LGR6, LHFPL4, LHX1, LOC730098, LRP3, LRRC10B, LRRC2, LRRC49, LRRC56, LRRC73, LRTM2, LURAP1L, MAGEE2, MAGEL2, MAOA, MAP1LC3A, MAP4K2, MAP6D1, MB21D2, MCF2L, MEIS3, MGAT5B, MIEF2, MIGA2, MKX, MMP24OS, MOB2, MPND, MPP1, MRNIP, MRO, MROH1, MRPL41, MSANTD1, MT1M, MUC8, MYBPC1, MYH7B, MYORG, NALF2, NCKIPSD, NECTIN1, NEUROD1, NHSL3, NIPAL2, NKAPL, NME7, NOG, NPAS4, NPPA, NPY1R, NQO2, NR4A1, NR4A3, NRN1, NUDCD3, NUDT14, NUDT18, NUDT7, NXPH2, OCEL1, OGFRL1, OPN3, OR2L13, OSBP2, OSCP1, OSTF1, P4HTM, PC, PCDH8, PCGF5, PCP2, PCYT2, PDIA2, PEBP4, PEX6, PGCKA1, PGP, PHYHD1, PI4K2A, PIAS1, PICK1, PIK3CB, PITPNC1, PITPNM1, PLAC9, PLCD3, PLEKHM2, PLPP7, PLPPR3, PLPPR5, PNCK, PPM1J, PPP1R12C, PPP1R3C, PRAG1, PRCD, PREX2, PRKAG2, PRR5, PRSS16, PRUNE2, PSD2, PSTK, PTGS2, PTH1R, PVALB, PWWP2B, PWWP3B, RASAL1, RASD2, RASGEF1C, RASIP1, RASSF7, RBM41, RBMS3, RDH12, REEP6, RELL2, RERG, RFPL2, RGCC, RGL1, RGN, RGR, RGS11, RGS14, RGS8, RHBDL1, RHEBL1, RHOF, RHOXF1, RIDA, RIIAD1, RIPPLY2, RNF123, RNF150, RNF175, RNF208, RPRM, RPS4Y1, RSPH1, RTN4R, SACK1H, SCAND3, SCAPER, SCG2, SCG3, SCGN, SCRT1, SCYL1, SDC4, SDHAF1, SDK2, SDR16C5, SELENOI, SELENOM, SEMA3F, SENP5, SERP2, SETD3, SEZ6, SFXN5, SGPP2, SHISA8, SHROOM3, SIAH3, SIDT1, SIRT5, SLC14A1, SLC15A2, SLC16A6, SLC22A17, SLC25A14, SLC25A26, SLC25A28, SLC25A41, SLC25A48, SLC26A4, SLC27A5, SLC29A2, SLC2A6, SLC30A4, SLC35G1, SLC41A3, SLC45A1, SLC5A11, SLC68A1, SLC7A10, SLC7A8, SLC9B2, SMAD6, SMAD7, SNRNP25, SNX32, SPAG6, SPATA20, SPEF1, SPIRE2, SPMIP6, SPNS2, SPTBN4, SPTSSB, SRARP, SRRM3, ST3GAL3, STAR, STARD10, STH, STK31, STRIP2, SYCE1, SYNDIG1L, SYNE4, SYT12, SYT3, TAOK2, TARS3, TBXA2R, TCEAL3, TECPR1, TIAM2, TIPE1, TMED8, TMEM132A, TMEM132C, TMEM14A, TMEM160, TMEM196, TMEM229B, TMEM266, TMEM38A, TMEM63C, TMEM74, TMEM74B, TNFSF13, TNFSF9, TOP6BL, TPBGL, TPRG1L, TRAPPC6B, TRNP1, TRPC3, TRPM2, TSTD1, TTBK1, TTC5, UBALD1, UBE2O, ULBP2, USP20, VIPR2, VPS36, VPS53, VWA5B2, WHRN, WSCD2, YJEFN3, ZC2HC1A, ZC3H14, ZDHHC14, ZFAND1, ZFP14, ZFR2, ZNF415, ZNF519, ZNF554, ZYG11B
Column: 41420_2022_1035_MOESM2_ESM.xls-Table_S1-GSE50161
Caption: genes respectively (Fig. 3A–C). After intersection, 141 candidate genes were obtained (Fig. 3D, Table **S1**)  Table S1

Paper: PMC9107457 (part 1 of 2)
